Source: Rummagene, which extracts columns of genes from supplementary tables. Genes are given as human symbols even where the study used another organism, and not in the table's order.

Genes (157): ATF2 ATF3 BACH1 BTF3 CBFB CEBPZ CNOT3 CREB3L4 CREB5 CREBL2 CSRNP3 CTCF CUX1 CUX2 DDIT3 DLX5 DLX6 E2F1 E2F3 E2F5 E2F6 E2F8 EBF3 ELK1 ELL3 ELP4 ERCC2 ESR1 ESRRA ETV3 ETV4 FOS FOXD3 FOXJ3 FOXK2 FOXM1 GLI2 GLIS1 GLIS2 GMEB1 GMEB2 GTF2E1 GTF3C1 GTF3C2 GTF3C3 GTF3C4 HBP1 HDGF HES4 HESX1 HIC2 HIF1A HINFP HIVEP2 HLF HMGA1 HMX1 HOXA5 HOXC10 HOXC9 HOXD9 IKZF2 IKZF5 ILF2 ILF3 ISX KCNIP2 KCNIP4 KDM5B KLF12 KLF15 KLF16 KLF6 KLF9 MAZ MESP1 MGA MNT MYB MYBL2 MYCN MZF1 NEUROD6 NFATC3 NFIL3 NFYA NFYB NME1 NONO NR1D2 NR2F6 NR3C1 NR4A1 NR4A2 NR4A3 NRF1 PGR PLAG1 PLAGL2 POU2F1 POU3F2 POU4F2 PURA RELA RFX2 RFX5 RORA RORB RRN3 RUNX1 RXRB SFPQ SIX1 SIX3 SMAD2 SMAD3 SNAPC1 SOX10 SOX11 SOX12 SP4 SRF TAF1 TBX2 TCEAL4 TCF3 TEAD4 TFAP2A TFAP2E TFEB THAP1 THRA TP53 TTF2 TWIST1 UBP1 UBTF VAX2 VBP1 WT1 YY1 ZBED1 ZBED4 ZBTB16 ZBTB17 ZBTB3 ZBTB33 ZBTB47 ZBTB6 ZEB2 ZFX ZNF219 ZNF239 ZNF281 ZNF350 ZNF628 ZNF76
Column: EMMM-11-e10835-s004.xls-GSE16476_TF-Stage_2_vs_4_TF
Caption: Source Data for Figure 1  Click here for additional data file

Genes (173): ABL1 AR ARNT ARX ATF1 ATF2 ATF5 BACH2 BHLHE40 CBFA2T2 CBFB CNOT3 CREB1 CREB5 CSRNP3 CUX1 DBP DLX5 DLX6 E2F1 E2F3 E2F5 EBF2 EGR3 EHF ELF3 ELF4 ELP4 EN1 ERF ESRRG ETS2 ETV3 FEV FOSL2 FOXA1 FOXA2 FOXA3 FOXK2 FOXO3 FOXP1 GATA4 GATA6 GCM2 GLI2 GLIS2 GLIS3 GRHL1 GRHL2 GTF2F1 GTF3C1 GTF3C2 GTF3C3 HBP1 HDGF HEY2 HHEX HIC1 HIF1A HMGA1 HNF1B HNF4A HNF4G HOXA5 HOXA7 HOXC4 HOXC9 HOXD9 IKZF5 ILF2 IRF6 IRX3 IRX5 ISL1 JUNB JUND KLF1 KLF16 KLF2 KLF3 KLF5 LEF1 LHX2 MAFF MAX MAZ MEF2C MEIS2 MESP1 MLXIPL MNT MSX1 MTERF2 MYCL MYF5 MYT1L MZF1 NEUROD4 NFATC3 NFE2L1 NFE2L3 NFYC NHLH2 NME1 NOBOX NONO NR1H4 NR1I2 NR1I3 NR2C1 NR4A1 NR5A2 NUFIP1 OSR2 PATZ1 PAX5 PBX2 PINX1 PLAG1 PLAGL2 POU6F1 PRRX1 PRRX2 RELA RORA RORB RORC SALL1 SALL2 SATB1 SCRT1 SIX3 SKP1 SMAD1 SMAD5 SMAD9 SNAPC1 SNAPC4 SOX11 SOX18 SOX4 SOX6 SP4 SRF STAT5B TAF6 TBX1 TBXT TCEAL3 TCEAL4 TCF3 TEAD1 TFAP2B THAP1 THRB TP53 TTF2 UBTF VAX2 VDR ZBED4 ZBTB16 ZBTB18 ZEB2 ZNF202 ZNF219 ZNF232 ZNF239 ZNF282 ZNF300 ZNF628 ZNF711 ZNF83
Column: EMMM-11-e10835-s004.xls-GSE16476_TF-Stage_4s_vs_4_TF
Caption: Source Data for Figure 1  Click here for additional data file

Genes (217): ALX3 ARNT ASCL1 ATF2 ATF5 BACH1 BATF2 BCL11A BCL6 BTF3 CBFA2T2 CBFB CEBPZ CLOCK CNOT3 CREB1 CREB3L4 CREB5 CREBL2 CSRNP3 CTCF CUX1 DBP DLX4 DLX5 DLX6 DMTF1 E2F1 E2F2 E2F3 E2F5 E2F6 E2F7 E2F8 EBF1 ELK1 ELOA2 ELP4 EN1 ERCC2 ERF ESR2 ESRRA ESRRB ESX1 ETV1 ETV2 ETV3 ETV4 FEV FOXC1 FOXD3 FOXJ3 FOXM1 FOXN2 FOXO3 FOXP1 FOXP4 GABPB2 GLI2 GLIS1 GLIS2 GMEB1 GMEB2 GTF2B GTF2E2 GTF2F1 GTF3C1 GTF3C2 GTF3C3 GTF3C4 HBP1 HDGF HES4 HES6 HEY2 HIC1 HIF1A HIVEP2 HIVEP3 HMGA1 HMX1 HMX2 HOXA2 HOXB4 HOXC4 HOXC6 HOXC9 HOXD1 HOXD10 HOXD4 HOXD8 HOXD9 HSF1 IKZF2 IKZF5 ILF2 ILF3 IRX3 JUN JUND KCNIP4 KLF11 KLF12 KLF15 KLF16 KLF5 KLF6 KLF7 LHX4 LYL1 MAZ MEOX1 MESP1 MGA MTERF1 MTERF2 MTF1 MXD3 MXI1 MYB MYBL1 MYBL2 MYCL MYCN MYT1L MZF1 NEUROD1 NEUROD2 NFATC3 NFE2L3 NFYA NHLH2 NME1 NONO NR2C1 NR2C2 NR2F1 NR3C1 OTX1 OVOL1 PAX5 PBX1 PEG3 PINX1 PITX1 PLAGL2 POU2F1 POU4F1 POU4F2 POU6F1 PREB PURA RARA RELA RFX2 RFX3 RORA RORB RUNX1T1 SALL1 SATB1 SFPQ SIX2 SMAD1 SMAD2 SMAD3 SMAD9 SNAPC1 SNAPC3 SNAPC4 SOX10 SOX11 SOX12 SOX4 SOX6 SOX9 SP4 SRF STAT2 STAT3 TAF2 TAF6 TAL2 TBX1 TBX2 TCF3 TCF7L2 TEAD4 TEF TFAP2A TFEB TGIF2 THAP1 THRA TLX2 TP53 TRPS1 TTF1 TTF2 TWIST1 UBTF VAX2 WT1 YY1 ZBED4 ZBTB16 ZBTB7A ZEB2 ZIC2 ZNF219 ZNF239 ZNF282 ZNF384 ZNF395 ZNF628 ZNF83
Column: EMMM-11-e10835-s004.xls-GSE16476_TF-Progression_TF
Caption: Source Data for Figure 1  Click here for additional data file

Genes (52): ATF2 CBFB CNOT3 CREB5 CSRNP3 CUX1 DLX5 DLX6 E2F1 E2F3 E2F5 ELP4 ETV3 GLI2 GLIS2 GTF3C1 GTF3C2 GTF3C3 HBP1 HDGF HIF1A HMGA1 HOXC9 HOXD9 IKZF5 ILF2 KLF16 MAZ MESP1 MZF1 NFATC3 NME1 NONO PLAGL2 RELA RORA RORB SNAPC1 SOX11 SP4 SRF TCF3 THAP1 TP53 TTF2 UBTF VAX2 ZBTB16 ZEB2 ZNF219 ZNF239 ZNF628
Column: EMMM-11-e10835-s004.xls-GSE16476_TF-Over-lap_TF; EMMM-11-e10835-s004.xls-TF_overlap-GSE16476_TF
Caption: Source Data for Figure 1  Click here for additional data file

Genes (18): ATF2 CUX1 E2F1 E2F3 ETV3 GLIS2 HBP1 HDGF HOXC9 MAZ MZF1 RORA SOX11 SP4 SRF THAP1 VAX2 ZNF219
Column: EMMM-11-e10835-s004.xls-TF_overlap-Overlap_TF; EMMM-11-e10835-s004.xls-TF_overlap-TF
Caption: Source Data for Figure 1  Click here for additional data file

Genes (5): ALDOA ENO1 GAPDH GPI PKM
Column: EMMM-11-e10835-s004.xls-TF_overlap-Glycolytic_genes
Caption: Source Data for Figure 1  Click here for additional data file

Genes (5): ENO1 GAPDH HK2 LDHA PGK1
Column: EMMM-11-e10835-s004.xls-TF_overlap-Unnamed_10
Caption: Source Data for Figure 1  Click here for additional data file

Genes (5): GAPDH GPI HK2 LDHA PGK1
Column: EMMM-11-e10835-s004.xls-TF_overlap-Unnamed_11
Caption: Source Data for Figure 1  Click here for additional data file

Genes (5): GPI HK2 LDHA PGK1 PKM
Column: EMMM-11-e10835-s004.xls-TF_overlap-Unnamed_12
Caption: Source Data for Figure 1  Click here for additional data file

Genes (554): AARS1 ABCF2 ACAA2 ACAD9 ACADS ACADVL ACIN1 ACLY ACOT9 ACTN1 ACTN4 ACTR2 ACTR3 AHCY AIFM1 AK2 ALCAM ALDH18A1 ALDH1L2 ANP32E ANXA1 ANXA4 ANXA5 ANXA6 AP2A1 AP2B1 API5 APMAP ARCN1 ARF1 ARF3 ARL8A ARL8B ARPC1B ARPC2 ARPC4 ARPC4-TTLL3 ASPH ATL3 ATP2A2 ATP5MK ATP5PB ATP5PO ATP6V1A ATP6V1B2 ATP6V1E1 AVIL BUB3 CAD CALM1 CALM2 CALM3 CAND1 CAPRIN1 CAPZA1 CAPZA2 CAPZB CAVIN1 CBX3 CCAR1 CCT2 CCT3 CCT4 CCT6A CCT7 CCT8 CDC42 CDC5L CELF2 CFL1 CHD4 CLIC1 COL6A2 COLGALT1 CORO1C COX5A CPSF7 CPT1A CS CSDE1 CSE1L CSNK2A1 CSNK2A3 CSNK2B CSPG4 CSTF3 CYB5R3 CYC1 CYCS CYP51A1 DARS1 DDB1 DDX1 DDX10 DDX17 DDX18 DDX21 DDX23 DDX27 DDX3X DHX15 DKC1 DLAT DLD DLST DNAJA2 DNAJB11 DNAJC3 DPY30 DPYSL2 DYNC1H1 DYNLL1 DYNLL2 EBNA1BP2 EEF1D EEF1G EFTUD2 EIF3A EIF3B EIF3C EIF3CL EIF3D EIF3E EIF3F EIF3I EIF3L EIF4A3 EIF4G1 EIF4G2 EIF5A ELAVL1 EMC1 EMC2 ENO3 EPRS1 ERLIN2 ERMP1 ERP44 ESYT1 ETF1 ETFB EWSR1 EXOSC2 FAF2 FBL FH FKBP1A FKBP2 FKBP8 FLNA FLNB FLNC FLOT2 FN1 FUS FXN G3BP1 GALNT2 GANAB GAPDH GLG1 GLIPR2 GLS GLUD1 GLYR1 GNAI2 GNAO1 GORASP2 GOT1 GPD2 GSN GTPBP4 H1-0 H1-2 H1-3 H1-4 H1-5 HADHA HADHB HDAC1 HDLBP HEATR1 HIBADH HK1 HLA-B HLA-C HMGB1 HNRNPDL HNRNPF HNRNPLL HNRNPM HNRNPR HNRNPUL2 HP1BP3 HSD17B10 HSD17B4 HSPA4 IARS1 IDH3A IDH3B IDH3G IGF2BP3 ILF2 ILF3 IMMT IMPDH2 IQGAP1 IVD KARS1 KPNA3 KPNA6 KTN1 LAMB1 LAMC1 LAMTOR1 LAP3 LIMA1 LMAN2 LOC102724594 LONP1 LPGAT1 LRP1 LRRC59 LSM6 MACROH2A1 MAGOH MAGOHB MAN2A1 MANF MAOA MATR3 MCM2 MCM3 MCM4 MCM5 MCM6 MCM7 MDH1 ME2 MIX23 MRPL12 MRTO4 MSN MTA2 MTCH2 MTHFD1L MTREX MTX2 MYBBP1A MYDGF MYH9 MYL6 MYO1C MYO1D MYOF NACA NAP1L1 NCBP1 NCOA5 NDUFS1 NDUFS3 NDUFV1 NDUFV2 NEDD4L NFIC NOMO1 NOMO2 NOMO3 NOP2 NOP56 NSDHL NSF NSFL1C NUDT21 NUMA1 NUP155 NUP205 NUP62 NUP93 OAT OGDH OPA1 OXCT1 P4HA1 P4HA2 PA2G4 PARP1 PC PCBP1 PCBP2 PCK2 PCNA PDCD6IP PDHA1 PDHB PDIA5 PES1 PEX14 PFN1 PGK1 PGRMC1 PHF5A PHGDH PLEC PLOD1 PLOD2 PLOD3 PLS3 PNN POLDIP2 POLR2A POLR2B POP1 PPIB PPID PPIF PPIG PPP1CA PPP2CA PPP2CB PRDX1 PRDX3 PRDX4 PRDX5 PRDX6 PRKAR2B PRPF19 PRPF3 PRPF6 PRPF8 PSAT1 PSMA1 PSMA2 PSMA3 PSMA4 PSMA6 PSMA7 PSMB2 PSMB3 PSMB5 PSMC1 PSMC2 PSMC3 PSMC6 PSMD1 PSMD12 PSMD13 PSMD2 PSMD3 PSPC1 PTGES3 PUF60 PUM3 PWP2 PYCR2 RAB10 RAB11A RAB11B RAB14 RAB18 RAB21 RAB2A RAB5C RAB6A RAB6B RAC1 RACK1 RAE1 RANBP2 RAP1A RAP1B RARS1 RAVER1 RBBP7 RBM14 RBM17 RBM39 RFC4 RHOA RNPS1 RPL10 RPL10A RPL10L RPL11 RPL13 RPL13A RPL14 RPL18 RPL18A RPL21 RPL23 RPL23A RPL24 RPL26 RPL26L1 RPL27 RPL27A RPL28 RPL3 RPL30 RPL32 RPL34 RPL35 RPL35A RPL36 RPL37A RPL38 RPL6 RPL7 RPL8 RPL9 RPN2 RPS10 RPS12 RPS13 RPS15A RPS16 RPS18 RPS19 RPS23 RPS3A RPS5 RPS6 RPS7 RPS9 RRBP1 RTCB RTRAF RUVBL1 RUVBL2 S100A11 SACM1L SAFB SAMM50 SART1 SCAMP3 SDHA SDHB SEC11A SEC61A1 SEC61A2 SEC61B SF1 SF3A1 SF3A3 SF3B1 SF3B2 SF3B3 SF3B4 SF3B6 SFXN3 SH3BGRL SLC25A1 SLC25A11 SLC25A12 SLC25A3 SLC25A4 SMARCA4 SMARCA5 SMARCC2 SMU1 SND1 SNRNP200 SNRNP70 SNRPA1 SNRPB SNRPB2 SNRPD1 SNRPD2 SNRPD3 SNRPE SNRPN SNTB2 SNU13 SNX2 SOD2 SPCS2 SPCS3 SRM SRPRB SRSF10 SRSF6 SSB STIP1 STOM STT3A STT3B SUCLA2 SUCLG1 SUPT16H SURF4 SYNCRIP TAGLN2 TALDO1 TARDBP TARS1 TCP1 TEX10 TIMM13 TIMM8A TJP1 TKT TLN1 TM9SF3 TM9SF4 TMCO1 TMED2 TMED9 TNPO1 TOMM22 TOMM40 TOMM70 TOP1 TOP2A TOP2B TPM3 TPP2 TPR TRA2A TRA2B TRAP1 TRIM28 TSLIG3A TUBA1A TUBA4A TUBB2A TUBB2B TUBB4B TUBB6 TUFM TXNDC12 TXNRD1 U2AF1 U2AF2 U2SURP UBA1 UBE2N UGDH UGGT1 UQCRC1 USP39 UTP20 VAPB VAT1 VCL VDAC3 VPS35 XPO1 XRN2 YBX1 YWHAG YWHAQ ZC3H18 ZFR
Column: EMMM-11-e10835-s005.xls-Overlap-Exogenous_circ-CUX1_MS
Caption: Source Data for Figure 4  Click here for additional data file

Genes (145): ACTN4 ADAR ALB AMOT ATAD3A ATP5F1A BAG2 CANX CBX5 CCAR2 CKB CPSF1 CPSF6 CPSF7 CTTN DAZAP1 DDX18 DDX21 DDX39A DDX50 DHX15 DHX30 DHX9 EEF2 EFTUD2 EIF2AK2 EIF4A1 EIF4B ELAVL1 ENO1 EWSR1 FAM120A FUBP1 FUBP3 FXR1 GSTP1 H1-5 H3C15 HMGB2 HNRNPA1 HNRNPA2B1 HNRNPA3 HNRNPC HNRNPCL1 HNRNPF HNRNPH1 HNRNPH2 HNRNPK HNRNPL HNRNPM HNRNPR HNRNPUL1 HNRNPUL2 HSP90AA1 HSP90AB1 HSP90B1 HSPB1 HSPE1 IGF2BP1 IGF2BP2 IGF2BP3 IMPDH2 IRS4 KHSRP LARP1 LDHB LMNA LMNB1 LMO7 LOC102724594 LYAR MACROH2A2 MATR3 MOV10 MRM3 MRPL54 MYH9 NME1 NOP2 NOP56 NOP58 NUDT21 PCBP2 PDIA3 PDIA6 PGAM1 PGAM5 PGRMC1 PKM PLEC PPIA PRDX2 PRDX4 PRPF31 PRPF40A PRPF8 PTBP1 PTBP3 RAE1 RALY RBBP6 RBM10 RBM25 RBM39 RBM4 RBM45 RBMS1 RPL3 RPS11 RPS15A RPS24 RPS27A RPS3 RPS8 RPS9 RRP12 RRP1B RSL1D1 SF3A1 SF3B1 SF3B2 SF3B3 SF3B6 SLC25A6 SNRNP200 SNRPA SNRPD2 SSB STRBP SUGP2 SUPT16H SYNCRIP TARDBP TCOF1 TIAL1 TOP2A TRA2A TRIM29 TUBA1C U2AF2 UBA1 YWHAB YWHAE ZCCHC3 ZFR
Column: EMMM-11-e10835-s005.xls-Overlap-Endogenous_circ-CUX1_MS
Caption: Source Data for Figure 4  Click here for additional data file

Genes (401): A1CF ACIN1 ACO1 AKAP1 ALKBH8 ALYREF ANKHD1 ANKRD17 APTX ASCC1 BICC1 BOLL CARHSP1 CCAR1 CELF1 CELF2 CELF3 CELF4 CELF5 CELF6 CHERP CIRBP CLASRP CNOT4 CPEB1 CPEB2 CPEB3 CPEB4 CPSF4 CPSF4L CPSF6 CPSF7 CSDC2 CSDE1 CSTF2 CSTF2T DAZ1 DAZ2 DAZ3 DAZ4 DAZAP1 DAZL DDX43 DDX53 DGKQ DHX57 DHX8 DKC1 DNAJC17 DND1 DPPA5 DUS3L EIF2S1 EIF3B EIF3G EIF4B EIF4H ELAVL1 ELAVL2 ELAVL3 ELAVL4 ENOX1 ENOX2 ESRP1 ESRP2 EWSR1 FMR1 FUBP1 FUBP3 FUS FXR1 FXR2 G3BP1 G3BP2 GAPDH GRSF1 GTF3A HDLBP HELZ HNRNPA0 HNRNPA1 HNRNPA1L2 HNRNPA2B1 HNRNPA3 HNRNPAB HNRNPC HNRNPCL1 HNRNPD HNRNPDL HNRNPF HNRNPH1 HNRNPH2 HNRNPH3 HNRNPK HNRNPL HNRNPLL HNRNPM HNRNPR HTATSF1 IGF2BP1 IGF2BP2 IGF2BP3 IREB2 KHDRBS1 KHDRBS2 KHDRBS3 KHSRP KIN KRR1 L3MBTL3 LARP1 LARP1B LARP4 LARP4B LARP6 LARP7 LEMD3 LENG9 LGTN LIN28A LIN28B LSM1 LSM10 LSM11 LSM3 LSM4 LSM5 LSM6 LSM7 MARF1 MATR3 MBNL1 MBNL2 MBNL3 MCM3AP MCTS1 MEX3A MEX3B MEX3C MEX3D MKRN1 MKRN2 MKRN3 MOV10L1 MSI1 MSI2 MTHFSD MYEF2 NAA38 NCBP2L NIFK NIP7 NOL8 NONO NOP9 NOVA1 NOVA2 NSUN6 NUCLEOLIN NUFIP1 NUP42 PABPC1 PABPC1L PABPC1L2A PABPC1L2B PABPC3 PABPC4 PABPC4L PABPC5 PABPN1 PABPN1L PAN3 PARN PARP10 PARP12 PARP14 PCBP1 PCBP2 PCBP3 PCBP4 PDCD11 PNO1 PNPT1 POLDIP3 POLR2G PPARGC1A PPARGC1B PPIE PPIL4 PPP1R10 PPRC1 PRPF3 PRR3 PSPC1 PTBP1 PTBP2 PTBP3 PUF60 PUM1 PUM2 PUM3 QKI RALY RALYL RAVER1 RAVER2 RBFOX1 RBFOX2 RBM10 RBM11 RBM12 RBM12B RBM14 RBM15 RBM15B RBM17 RBM18 RBM19 RBM20 RBM22 RBM23 RBM24 RBM25 RBM26 RBM27 RBM28 RBM3 RBM33 RBM34 RBM38 RBM39 RBM4 RBM41 RBM42 RBM43 RBM44 RBM45 RBM46 RBM47 RBM4B RBM5 RBM6 RBM7 RBM8A RBMS1 RBMS2 RBMS3 RBMX RBMX2 RBMXL1 RBMXL2 RBMXL3 RBMY1A1 RBMY1B RBMY1D RBMY1E RBMY1F RBMY1J RBPMS RBPMS2 RC3H1 RC3H2 RCAN2 RDM1 RNF113A RNF113B RNPC3 RNPS1 RO60 RPS3 RRP7A SAFB SAFB2 SAMD14 SAMD4A SAMD4B SART3 SCAF4 SCAF8 SETD1A SETD1B SF1 SF3A1 SF3B4 SFMBT2 SFPQ SFSWAP SLBP SLIRP SLTM SNRNP35 SNRNP70 SNRPA SNRPB SNRPB2 SNRPC SNRPD1 SNRPD2 SNRPD3 SNRPE SNRPF SNRPG SNRPN SPEN SRBD1 SREK1 SRRM1 SRRM2 SRRT SRSF1 SRSF10 SRSF11 SRSF12 SRSF2 SRSF3 SRSF4 SRSF5 SRSF6 SRSF7 SRSF8 SRSF9 SSB SUGP1 SUGP2 SUPT6H SYNCRIP SYNJ1 SYNJ2 TAF15 TARDBP TDRD10 TDRKH TEP1 THUMPD1 THUMPD2 THUMPD3 TIA1 TIAL1 TIPARP TLR2 TMEM63A TNRC6A TOE1 TRA2A TRA2B TRMT1 TRMT1L TRMT2A TRMT44 TRNAU1AP TTC14 TUT1 U2AF1 U2AF1L4 U2AF2 U2SURP UHMK1 UNK UNKL UPF1 UPF3B YBX1 YBX2 YBX3 YTHDC1 YTHDC2 YTHDF1 YTHDF2 YTHDF3 ZC3H10 ZC3H11A ZC3H12A ZC3H12B ZC3H12C ZC3H12D ZC3H13 ZC3H14 ZC3H15 ZC3H18 ZC3H3 ZC3H4 ZC3H6 ZC3H7A ZC3H7B ZC3H8 ZC3HAV1 ZC3HAV1L ZCCHC17 ZCRB1 ZFP36 ZFP36L1 ZFP36L2 ZFR ZFR2 ZGPAT ZMAT5 ZNF239 ZNF638 ZNF74 ZRANB2 ZRSR2
Column: EMMM-11-e10835-s005.xls-Overlap-RBP_list
Caption: Source Data for Figure 4  Click here for additional data file

Genes (243): CAND1 CSNK2A1 DDX3X ELAVL1 ENO1 EWSR1 FBL FKBP1A FOXJ2 FOXL1 FOXN1 FOXO1 FRMD6 GABPA GABPB1 GRN GSK3B GTF2A1 H1-1 H2AC20 H2AZ1 HCFC1 HDAC1 HDAC2 HDAC3 HDAC4 HDAC5 HDAC9 HECW2 HEXIM2 HMGA1 HNRNPK HOMEZ HOPX HOXA11 HSF1 HSPA4 HSPA5 ID1 ID2 ID3 IFI16 ILF3 INO80 INO80B INO80C INO80D INO80E JUN JUNB JUND KANSL1 KAT2A KAT2B KAT5 KEAP1 KLF5 KMT2A KMT2E KPNA2 KPNA4 LAMC2 LIN37 LIN54 LIN9 LMNA LYSMD1 MAPK1 MAPK14 MAPKBP1 MAX MCRS1 MDM2 MECP2 MED23 MED26 MESP2 MGA MLLT6 MORN4 MOV10 MPHOSPH8 MYB MYC MYF6 MYOG NAGK NCOR1 NCOR2 NEDD4 NEDD4L NEUROD1 NEUROG3 NFATC2 NFE2L2 NFKB1 NFRKB NOLC1 NOTCH1 NPM1 NR1H2 NR3C1 NRF1 NTRK1 NXF1 OLIG3 OSGIN1 OTUB1 PARP1 PCGF1 PCGF2 PCM1 PML POLR1D POLR2A POU5F1 PPARG PPIA PPP1R3B PRKDC PRMT1 PRR11 PRSS23 PSMD9 RAD21 RAF1 RARB RB1 RBL1 RBL2 RELA RELB RHOU RING1 RNASEL RNF144A RNF2 RORA RUNX1 RUNX1T1 RUVBL1 RUVBL2 RXRA RYBP SAP30 SERPINH1 SET SHMT2 SIN3A SIRT1 SIRT7 SKP2 SLC39A7 SMAD1 SMAD2 SMAD3 SMAD4 SMAD6 SMAD7 SMARCA2 SMARCA4 SMARCA5 SMARCAD1 SMARCB1 SMARCC1 SMC1A SMC3 SMURF2 SNU13 SOX2 SP1 SP3 SPG21 SPI1 SPIB SPRY1 SREBF1 SRF SRI STAT3 STAT5A STK16 STRN3 SUZ12 SYNCRIP TAF3 TAF4 TAF9 TAL1 TAL2 TBP TCF12 TCF21 TCF23 TCF3 TCF4 TERF1 TERF2 TESK1 TFAP2A TFAP4 TFCP2 TFDP1 TFDP2 TFDP3 TFPT TLE4 TMEM150A TOP2A TOP2B TP53 TP63 TRB TRIM28 TRIM33 TRIM72 TRPV5 TRRAP TSNAX TWIST1 TWIST2 UBR4 UCHL5 UHRF2 USP7 VPS28 WDHD1 XPO1 XRCC5 XRCC6 YAF2 YBX1 YY1 ZBTB33 ZMIZ1 ZMYM2 ZMYM4 ZNF232 ZNF24 ZNF423 ZNF638 ZNF830 ZWINT
Column: EMMM-11-e10835-s005.xls-Overlap-TF-BioGRID
Caption: Source Data for Figure 4  Click here for additional data file

Paper: PMC6895612 (part 2 of 2)
